Paper: PMC8660079
Source: Rummagene, which extracts columns of genes from supplementary tables. Genes are given as human symbols even where the study used another organism, and not in the table's order.

Column: fgene-12-684535.nxml--Adjacent_gene
Caption: from 20.02 to 122.20 indicated less likely bias caused by weak IVs (details in **Table 1**)  Genetic associations of GFD on IBS (at p < 1 × 10–5)CREB5HLA-DRAHLA-DQB1DNAJC6HLA-DPB1HLA-DRB5
Genes (6): HLA-DPB1, HLA-DQB1, CREB5, DNAJC6, HLA-DRA, HLA-DRB5
